Paper: PMC11131236
Gene lists read by software from the paper's tables and supplementary files (Rummagene). Names were converted to human gene symbols, whatever the organism studied; row order is not kept.

Column: 13073_2024_1322_MOESM1_ESM.xlsx-Table_S7B_COLOC_ANM-Unnamed_13
Genes (30): ALDH1A2, ALG14, APOC1, APOE, CNTN4, DAGLA, DGAT2, DOCK7, ELOVL2, FADS1, FADS2, FEN1, GCKR, IVD, LIPG, MYRF, PDXDC1, PEMT, PEX6, REEP3, RELB, RRN3, SLC22A4, SLCO1B1, SUGP1, TMEM258, TRPC6, USP1, UVRAG, ZPR1
